Paper: PMC4105169
Gene lists read by software from the paper's tables and supplementary files (Rummagene). Names were converted to human gene symbols, whatever the organism studied; row order is not kept.

Column: 1742-2094-11-104.nxml--Genes_upregulated
Caption: Genes selected for validation had a fold change of >**2**  Gene expression changes in microarray and qRT-PCR validationHLA-DMAATF3ICAM1CXCL11IL-6IL-8CD74SOD2APOL1APOL2RIPK2IRF1PTGS2Genes downregulatedCREB5TNFRSF10DCXCL12
Genes (15): APOL1 APOL2 ATF3 CD74 CREB5 CXCL11 CXCL12 HLA-DMA ICAM1 IL6 IRF1 PTGS2 RIPK2 SOD2 TNFRSF10D
